Paper: PMC12169792
Source: Rummagene, which extracts columns of genes from supplementary tables. Genes are given as human symbols even where the study used another organism, and not in the table's order.

Column: mmc2.docx-0-Potential_off-target_gene
Genes (18): FAM185A, INPP4B, PDE4D, ADCY8, ARHGEF11, RNFT2, FUT8, NCOA2, SCFD2, BBS12, MEAK7, EGLN3, EDIL3, RALYL, DVL2, NFIB, ZNF618, ALK
